Paper: PMC10564713
Gene lists read by software from the paper's tables and supplementary files (Rummagene). Names were converted to human gene symbols, whatever the organism studied; row order is not kept.

Column: 41598_2023_44346_MOESM2_ESM.xlsx-Sheet1-down-regulated_after_treatments
Caption: genes were down-regulated and 29 up-regulated as compared with their respective baseline levels (Fig. s**1**)  Supplementary Table S1
Genes (93): PCLAF LRP8 KLK13 HPSE CCNE1 SLC23A2 PI3 CCNB1 CD24 KRT16 CCNB2 RHCG MKI67 CKS2 DLGAP5 TMPRSS11D PTTG1 PNP KIF20A KPNA2 CXCL1 RSAD2 UPP1 GDPD3 NAMPT CARHSP1 SERPINB1 CHAC1 LIPG SERPINB4 TTK SPTSSA KRT6B CCNA2 NDC80 NETO2 SPTLC2 CEACAM5 ASPM PLAT KRT6A KYNU TOP2A PANX1 SLC6A14 IL1B OASL PTP4A1 AKR1B10 SLC16A1 CHEK1 CENPN PBK KLK10 FGFBP1 BMAL2 S100A12 CCL20 CDK1 MAD2L1 SLC5A1 RRM2 CHI3L2 IL19 CDKN3 KLK6 BUB1 MELK MPZL2 IL36RN STEAP4 DSC2 AURKA SQLE SPRR2B MMP1 DSG3 SERPINB13 MXD1 PRC1 STAT3 SERPINA1 LCN2 TCN1 NCAPG IL36G KCNJ15 BZW1 CENPF GK TNIP3 HMGCS1 BCL2A1

Column: 41598_2023_44346_MOESM2_ESM.xlsx-Sheet1-up-regulated_after_treatments
Caption: genes were down-regulated and 29 up-regulated as compared with their respective baseline levels (Fig. s**1**)  Supplementary Table S1
Genes (28): FBLN1 AGTR1 BGN ISLR KRT15 CHP2 COL1A1 BHLHE41 DKK2 IL37 PRELP MGP CD248 OGN NTRK2 EFEMP2 CA6 IGFBP5 LRRC15 CHRDL1 PDGFRL MXRA8 C1QTNF3 CCN5 MFAP5 OMD GSTA3 CD34
